Gene lists read by software from the paper's tables and supplementary files (Rummagene). Names were converted to human gene symbols, whatever the organism studied; row order is not kept.

Genes (548): CCNL2 SYTL1 CASZ1 ARHGEF10L RNF19B GUCA2A PLA2G2C IQCC RPL22 FHL3 EPHA2 DHDDS PRAMEF6 PINK1 MANEAL CTNNBIP1 C1orf167 ARID1A TMEM125 WDTC1 NHSL3 FBLIM1 ZMPSTE24 CLCNKB EBNA1BP2 OSCP1 NPHP4 ACOT7 HP1BP3 CNKSR1 AUNIP CCDC28B KLHL21 HES4 PADI3 TNFRSF1B HES5 ATP13A2 MFAP2 AADACL4 EPHA10 UBXN10 KLHL17 HMGN2 NIPAL3 EPB41 COL9A2 KHDRBS1 ASAP3 CEP104 GABRD PRAMEF15 PRAMEF25 AKR7L FOXJ3 AJAP1 WRAP73 PLA2G2D MAD2L2 PPCS LZIC MASP2 ZBTB40 CDC42 ANGPTL7 TMEM54 SNIP1 VAMP3 CROCC TRIT1 PARK7 PLA2G2A C1QC RPL11 MACO1 C1QB TTLL10 PRAMEF20 TMCO4 LDLRAD2 HMGB4 IGSF21 POU3F1 EXOSC10 RER1 KLHDC7A CCDC27 ZBTB48 GJA4 CDK11A CLIC4 C1orf94 KCNAB2 UBIAD1 COL16A1 PITHD1 CSF3R SPEN AGO3 SDF4 TP73 NOC2L SLC2A7 ACTL8 TMEM52 RBBP4 SLC30A2 DDOST ERMAP MIIP HIVEP3 SMIM12 CD164L2 BMP8A CFAP74 CFAP107 CDCA8 MTHFR SDC3 DNALI1 HEYL AGO4 MEAF6 MORN1 HES2 KDF1 CITED4 PADI1 EDN2 CLCN6 CAMK2N1 SMAP2 HPCA TNFRSF14 INPP5B RNF186 RCC1 MYCBP RCAN3 DNAJC11 UTS2 KCNQ4 UTP11 C1orf122 BMP8B C1orf210 PRAMEF10 C1QA MNMIP1 CLDN19 TRNP1 ERRFI1 SLC25A33 TAF12 SLC2A1 GALE TIE1 CORT SYNC PRAMEF22 CAMTA1 PRXL2B CPLANE2 HTR6 OXCT2 PNRC2 PDPN CFAP144 NBL1 FOXO6 DVL1 MAN1C1 FBXO2 CTRC EFHD2 PLEKHM2 MRPL20 PDIK1L ZBTB17 RAB42 NMNAT1 PAQR7 ZNF362 ZBTB8B MICOS10 FABP3 TNFRSF18 MRPS15 GNB1 AKIRIN1 SCMH1 ZNF684 HCRTR1 CFAP57 MTF1 GJB4 TAS1R2 SRARP MTOR CAPZB SESN2 RNF207 AK2 CATSPER4 EMC1 HMGCL ELOA VWA5B1 AGO1 DNAJC8 PRKCZ PUM1 CAP1 TMEM82 IFI6 LDLRAP1 PTAFR GPR153 PRDM16 PLCH2 ADGRB2 UBE2J2 PRAMEF7 LAPTM5 PLOD1 STX12 TAS1R3 LYPLA2 PRAMEF8 MMP23B ISG15 THRAP3 PRAMEF9 FGR RPA2 SLC35E2B MEGF6 THEMIS2 EVA1B MACF1 DISP3 WASF2 IFFO2 UBXN11 ATP5IF1 GPATCH3 PIGV STPG1 CNR2 CDK11B GPR3 EYA3 LUZP1 TMCO2 SDHB TINAGL1 NFYC MIB2 DLGAP3 GJB3 ZNF593 TMEM240 CDA TFAP2E USP48 C1orf159 H6PD PIK3CD DFFB SRSF4 SFN GMEB1 RHBDL2 ZMYM6 NBPF1 PLEKHG5 PRAMEF5 RIMS3 PHC2 SLFNL1 TRIM63 NCDN LCK MMEL1 DNAJC16 C1orf50 HNRNPR E2F2 TMEM278 EPHA8 PLA2G2E CA6 SKI CASP9 HNRNPCL1 LIN28A EXO5 YBX1 FBXO42 ZSCAN20 ACAP3 TMEM51 SRRM1 STK40 VPS13D FHAD1 FCN3 TNFRSF4 ATAD3A PPT1 PADI6 ZFP69B PRAMEF1 CLSTN1 EIF4G3 ZNF436 GJA9 PRAMEF12 FAM131C CTPS1 C1orf216 ZBTB8A MARCKSL1 CELA2B ARHGEF16 PABPC4 ZMYM1 MFSD2A ZMYND12 AKR7A2 SLC66A1 FAM167B AIRIM ENO1 TRNAU1AP FAAP20 TSSK3 SPATA21 RLF KIF1B UBR4 KDM1A CELA3B SLC9A1 ESPN SPSB1 TEKT2 ADPRS CEP85 SH3BGRL3 GPN2 FBXO44 ECE1 MAP3K6 COL8A2 SPOCD1 PPP1R8 SVBP A3GALT2 CALML6 TMEM234 OR4F5 CHD5 PLEKHN1 CD52 PPIH AGTRAP SZRD1 OR4F29 MUL1 PRDM2 PRAMEF18 MAP7D1 TENT5B CRYBG2 PEX10 EXTL1 SELENON RUNX3 ZFP69 PRAMEF2 PAX7 SFPQ YRDC MATN1 SRSF10 TSLIG1 PLA2G5 HES3 TNFRSF8 AGRN RHD NADK PADI4 FAM76A HTR1D OR4F16 PANK4 YTHDF2 RAP1GAP DFFA SAMD11 AADACL3 ATAD3C MYCL SF3A3 DCDC2B MED18 PHACTR4 SLC45A1 PEF1 KIF17 INTS11 NECAP2 IL22RA1 ARHGEF19 HPCAL4 NOL9 RERE PRAMEF11 PHF13 FNDC5 HDAC1 TMEM39B UQCRHL PTP4A2 FAM43B PRAMEF4 RBP7 KIAA2013 PEX14 RPS6KA1 TMEM222 PRAMEF19 EPHB2 AURKAIP1 UBE4B SLC2A5 TPRG1L RIMKLA NR0B2 WNT4 C1orf174 NPPB GJB5 LRRC38 VWA1 RHCE KIAA0319L RRAGC MFN2 ALDH4A1 FUCA1 NDUFS5 MTFR1L GRIK3 PRAMEF14 ACTRT2 C1QTNF12 CELA3A MYOM3 ID3 SMPDL3B OPRD1 TMEM201 PRAMEF13 ICMT LRRC47 OTUD3 NT5C1A SLC25A34 PTPRU S100PBP ALPL PADI2 EIF3I DDI2 PAFAH2 CIROZ ZNF683 PERM1 B3GALT6 ZNF691 AGMAT MXRA8 RCC2 BSDC1 CLSPN NBPF3 PSMB2 SCNN1D PER3 TAS1R1 SYF2 AHDC1 TNFRSF9 GRHL3 THAP3 PPIE ZCCHC17 TRIM62 GUCA2B SRM NPPA SSU72 HSPB7 GPR157 MECR CELA2A ZDHHC18 ATAD3B NUDC NCMAP SH2D5 DRAXIN TXLNA MRTO4 CLCNKA RSPO1 AKR7A3 IFNLR1 XKR8 CPTP PUSL1 TNFRSF25 SERINC2 PGD PRAMEF17 TMEM200B FBXO6 KPNA6 TRAPPC3 P3H1 ZC3H12A STMN1 YARS1 TMEM50A ZMYM4 CSMD2 PLA2G2F GNL2 TARDBP DHRS3 HSPG2 FAM110D RSRP1 TCEA3 NKAIN1
Column: 1471-2164-13-315-S3.xlsx-chr1-Unnamed_1
Caption: present within chromosomes, surrounded by other conserved gene blocks that are autosomal in eutherians [8,14,2**3**]  Additional file 3Chromosomal positions of orthologs of genes from human chromosomes 1, 2, 3, 11, 13, 15, 19 and 21. Table shows position of human gene orthologs in X. tropicalis, chicken and opossum chromosomes. Syntenic blocks between human, opossum and chicken are from the Comparative Genomics display of the Ensembl database [18]. Orthologs of human genes in gaps between synteny blocks were identified in databases [37,38] and the X. tropicalis linkage map [15]  Click here for file

Genes (559): GALNT13 ANKAR RNPEPL1 AGPS HOXD4 MYL1 AGXT TNS1 TMEM198 DPP10 ABCA12 SLC16A14 CRYBA2 NFE2L2 IFT70A LRP2 CALCRL HYCC2 STK17B BBS5 TMEM37 FASTKD2 DAPL1 FN1 RHBDD1 COQ10B WDR12 G6PC2 ITGAV RNF25 STK16 PARD3B CCDC138 VWA3B PHOSPHO2 GALNT3 RND3 DCAF17 CARF ASNSD1 THSD7B ACVR1C ZDBF2 MPP4 C2orf76 INHBB OBSL1 GPR155 TM4SF20 MCM6 STAT1 COL4A3 NMI SPHKAP LRP1B IHH TMEM169 VMA22 GORASP2 FEV DNPEP NAB1 UBXN4 IKZF2 PIKFYVE AMMECR1L GPR39 PRPF40A CYBRD1 WIPF1 SCN7A ANO7 LIMS2 DNAJB2 COA5 CYP20A1 GPD2 PTH2R NDUFB3 RAPGEF4 PSMD14 DES NXPH2 PPIL3 MTX2 SP110 CPO TUBA4A TUBA3E HOXD8 FZD7 DNER PDK1 TXNDC9 SNED1 AGFG1 ANKRD44 RPL37A PTPN18 CCDC93 LANCL1 PASK INHA CERS6 SPOPL OSBPL6 BOK R3HDM1 STEAP3 CCNYL1 ARHGAP15 FAM168B ABI2 USP37 CHST10 EN1 UXS1 SPEG ATF2 DPP4 PTPRN CRACDL PJVK NIFK CASP8 FARSB HAT1 NEUROD1 ASIC4 CCDC74B COBLL1 CUL3 AQP12A GCA TANC1 TTLL4 METTL21A RAB6C CMKLR2 TMEM163 GMPPA CWC22 XIRP2 RAB3GAP1 OLA1 HOXD12 PPP1R7 ACADL HSPD1 ORC2 LYPD6B NIF3L1 GPR35 PECR ANKMY1 MITD1 TRAK2 CNTNAP5 TLK1 GLB1L GPBAR1 TMEFF2 NCKAP1 RIF1 QTMAN ZNF142 AAMP RGPD4 CYTIP D2HGDH SUMO1 ARL6IP6 SULT1C4 SULT1C3 CACNB4 ZSWIM2 MZT2A ZC3H15 FZD5 POU3F3 HNMT UGGT1 TFCP2L1 CLASP1 FLACC1 SSB NOSTRIN SESTD1 TTC21B SERPINE2 MYO7B NEB DAW1 ICA1L UNC80 AP1S3 CRYGD GYPC CFC1 STK25 IL18RAP EPHA4 CHN1 DUSP28 RUFY4 FHL2 STK36 WDR75 SP3 SP5 FAM117B DBI FARP2 THAP4 C2orf69 C1QL2 CCDC150 TFPI CRYGA RBM43 COL5A2 MSTN EPC2 SPAG16 PGAP1 LCT DNAH7 TSGA10 SCTR KCTD18 GULP1 TRIP12 COL3A1 CATSPERT CFLAR RBM45 SLC4A3 RPRM AMER3 AFF3 ITGA4 PDE1A CHRNA1 ZNF385B MGAT4A MRPL30 PNKD EPB41L5 REV1 TSN STK39 MTERF4 CAVIN2 CCDC141 MAP3K2 MRPS9 LYG2 CASP10 FBXO36 LYPD1 CAB39 NEU4 CATIP STAT4 ERMN AKAP19 ATG9A ORMDL1 NUP35 TYW5 GAD1 KANSL1L RETREG2 WDR33 CAPN10 ZEB2 PDE11A FASTKD1 ST6GAL2 XRCC5 CDCA7 LY75 RGPD3 SH3RF3 TANK RANBP2 SLC39A10 RTP5 BZW1 METTL5 HDLBP CRYGB UBE2E3 GLS DNAJC10 MREG CFAP210 PKP4 PLA2R1 PLCD4 CCDC148 DHRS9 RABL2A CRYGC TNP1 INSIG2 BARD1 FAP BIN1 GAL3ST2 IFIH1 CREB1 INPP1 DARS1 NPAS2 GLI2 CNPPD1 ACVR1 NOP58 CNGA3 OSGEPL1 BOLL FRZB ARHGEF4 SLC40A1 ERCC3 ITGA6 FAM124B MARCO RAPH1 HIBCH MAB21L4 KIF1A HOXD11 PID1 KLF7 LNPK GALNT5 PLCL1 IWS1 DYTN ABCB6 SLC19A3 MOGAT1 SF3B1 METTL8 CSRNP3 TMEM237 DYNC1I2 ITPRID2 NR4A2 SCN9A CFC1B METAP1D POTEF C2orf80 KCNJ3 POTEE CD28 MARCHF7 ITM2C WNT6 TMBIM1 RNF149 GTF3C3 PLEKHM3 PPP1R1C MOB4 DUSP19 IGFBP5 VWC2L GRB14 VIL1 KCNH7 MARS2 HOXD1 MAP3K20 NCKAP5 SATB2 HOXD3 ADAM23 HOXD9 MDH1B SMARCAL1 MFF ZNF804A SGO2 MFSD6 CTLA4 C2orf15 IL33R BCS1L UNC50 ICOS TGFBRAP1 PROC NRP2 CHPF CXCR4 HOXD10 RALB MYO1B CTDSP1 SLC9A4 ATP5MC3 STRADB KCNE4 NCK2 PMS1 KYNU MAP3K19 B3GALT1 CCL20 HSPE1 AOX1 TMEM177 DTYMK ZFAND2B TMEM131 FAM171B RFTN2 LIMS1 NHEJ1 TUBA3D SCN1A BMPR2 CDK5R2 MARCHF4 CCDC74A SAP130 ZRANB3 ACVR2A GPR45 CERKL IDH1 MBD5 ATIC KLHL23 NYAP2 COL4A4 MYO3B ANKZF1 IMP4 SP100 MAP4K4 AQP12B SLC35F5 ERBB4 CNOT9 ARL5A RBMS1 DOCK10 ECRG4 SMPD4 SFT2D3 CPS1 CDK15 ACTR3 SLC38A11 LONRF2 STK11IP EDAR C2orf66 ARPC2 NEMP2 WDSUB1 PDCD1 PPIG ITGB6 DLX2 CNOT11 ING5 WDFY1 HS6ST1 SLC25A12 NABP1 HECW2 CFAP221 NBEAL1 UBR3 GPR17 MGAT5 WNT10A ORC4 CFAP65 RPE SCN3A SLC67A2 SP9 PTPN4 IGFBP2 KLHL41 LIPT1 ALS2 HNRNPA3 SLC5A7 CXCR2 TSLIG2 GPR148 EIF5B TNFAIP6 GCC2 KIF5C LYPD6 DDX18 NDUFS1 EVX2 SGPP2 ABCB11 TBC1D8 PLEKHB2 CD302 MAP2 CLK1 TBR1 PDCL3 HOXD13 MRPL44 SLC9A2 CCNT2 CREG2 PRKRA PAX3 FMNL2 DLX1 SULT1C2 PRKAG3 SCG2 SLC11A1 FKBP7 SLC4A10 CYP27A1 STAM2 SCN2A ACSL3 SP140L INPP4A ACMSD TMEM182 RESP18 FIGN INO80D SCRN3 EEF1B2 MZT2B CYP27C1 GCG TTN IRS1 POLR2D IL1R1 SLC23A3 PLEKHA3 BAZ2B ATG4B SPC25 IL18R1 UPP2 RPL31
Column: 1471-2164-13-315-S3.xlsx-chr2-Unnamed_1

Genes (425): OTOL1 TRIM59 WDR49 ACAP2 TFG SLC33A1 EPHA6 ATR DNAJC19 ARHGAP31 LXN ATG3 PPP2R3A CCNL1 SLITRK3 TP63 ESYT3 DTX3L CD86 ROPN1 CRYGS MASP1 ABI3BP SLC25A36 ATP11B CLDN16 KLHL6 QTRT2 HTR1F GTF2E1 GNB4 ZNF639 PLSCR4 MECOM COX17 CHMP2B ZBTB11 ANKUB1 SIDT1 ALCAM PSMD2 MRE11 APOD HTR3D P2RY1 ECE2 RTP2 SLC35A5 TM4SF19 PPM1L STXBP5L ZNF148 TM4SF18 NCBP2 ABCC5 ADGRG7 TMEM108 RPL24 NAA50 VWA5B2 U2SURP DLG1 ZIC1 TOPBP1 RMP64 FAM162A MSL2 CHRD FOXL2NB KPNA4 GK5 BOC TMEM41A NR1I2 NMD3 P2RY12 PCCB TFDP2 NAALADL2 RPL22L1 LRRC31 PLOD2 HGD MYNN PIGX MISO1 CLSTN2 ZPLD1 DZIP1L GPR171 CCDC39 IGSF10 SOX14 CLRN1 MCCC1 RSRC1 A4GNT GAP43 IMPG2 FOXL2 ALG3 FBXO40 CEP63 TNFSF10 EIF4G1 IQCB1 RARRES1 LRRIQ4 RBP1 IL1RAP SEMA5B AGTR1 KLHL24 FGF12 PLCH1 LPP DBR1 ARMC8 SAMD7 PLSCR2 CAMK2N2 DHFR2 ILDR1 PLS1 RNF7 AMOTL2 KALRN PROS1 ARL14 OR5AC2 BFSP2 DVL3 RTP4 KY RBP2 GYG1 TTC14 ADIPOQ OSTN EIF5A2 UTS2B CEP70 POU1F1 MFSD1 CCDC80 VGLL3 HLTF PTX3 SMCO1 COL8A1 FXR1 ZDHHC19 C3orf38 VPS8 PAQR9 PDIA5 NSUN3 SENP7 ERICH6 TM4SF1 P2RY14 RYK KCNAB1 ZBTB38 RTP1 IGF2BP2 CCDC50 GTPBP8 IFT57 RASA2 DRD3 HHLA2 MME P3H2 BBX ARGFX NXPE3 FAIM DGKG CCDC191 ADPRH RNF168 GHSR CD200R1 ECT2 TRA2B ZMAT3 TFRC UPK1B ARHGEF26 CMSS1 MUC4 ARL6 SUCNR1 HPS3 HSPBAP1 DNAJB11 WDR5B RFC4 HRG POLQ SHOX2 SRPRB FBXO45 SCHIP1 MYLK WWTR1 GPR87 SMC4 UMPS NIT2 CP CIP2A B3GALNT1 TRAT1 SKIL TRMT10C CD200 GRAMD1C MUC13 PIGZ SST DYNLT2B SPICE1 XRN1 POPDC2 ROBO2 STAG1 EIF4A2 PXYLP1 ETV5 CFAP91 MBNL1 HTR3E GMPS YEATS2 TMEM39A COPB2 ST6GAL1 CASR ADCY5 CEP97 MINDY4B TSC22D2 NCEH1 SLC2A2 ST3GAL6 SLC12A8 CCDC14 MIX23 ACTRT3 FAM131A MAP3K13 SENP5 SPATA16 SOX2 MELTF IFT80 P2RY13 GPR160 EIF2A CADM2 AADACL2 PLA1A PPP1R2 LEKR1 DCBLD2 TM4SF4 NCK1 ANAPC13 SEC22A TRPC1 LRRC34 TBCCD1 CLDN1 SERPINI2 PARP15 CDV3 SLC7A14 PCYT1A ABCF3 ZBTB20 IL20RB TNK2 GRK7 IQCJ GOLIM4 MRAS NDUFB5 SPSB4 PAK2 SIAH2 PEX5L RNF13 AHSG CRYBG3 THPO MYH15 PCOLCE2 ZDHHC23 HACD2 PLD1 IGSF11 CLDN18 CPB1 SLC35G2 MAP6D1 SPTSSB EAF2 RAB6B DIPK2A TBC1D23 EPHB3 AP2M1 ROBO1 ATP1B3 GUCA1C LIPH GOLGB1 NLGN1 CPOX IL12A FETUB ZIC4 NRROS BCHE NME9 AADAC SENP2 MED12L MUC20 SLC9A9 LAMP3 SSR3 DHX36 CLDND1 SERP1 GSK3B TAGLN3 HTR3C ITGB5 TBL1XR1 STX19 MRPL47 EHHADH POLR2H ZNF654 SEC62 PHC3 TIPARP B3GNT5 KNG1 TMEM207 MAGEF1 TMEM45A RIOX2 MLF1 EIF2B5 PIK3CB MCF2L2 HEG1 WDR53 UBXN7 PFN2 CFAP44 CLDN11 ARL13B TPRG1 KPNA1 CPA3 TRIM42 ATP6V1A PRKCI LSAMP RPL39L C3orf70 ZBBX COMMD2 GBE1 PLCXD2 PCNP SLC15A2 BCL6 TF CLCN2 DCUN1D1 NFKBIZ TOMM70 MRPS22 SLCO2A1 EPHB1 ABHD10 B4GALT4 EPHA3 SI PLSCR1 MORC1 MB21D2 USF3 RAP2B SLC51A SELENOT PDCD10 NECTIN3 GPR156 GPR149 PARL NMNAT3 RABL3 ACTL6A CBLB KCNMB2 CEP19 USP13 SERPINI1 PLSCR5 GFM1 PIK3CA TNIK CHST2 MFN1 NDUFB4 FNDC3B KCNMB3 PYDC2
Column: 1471-2164-13-315-S3.xlsx-chr3-Unnamed_1

Genes (562): PKNOX2 TREH KCTD14 CEP57 FZD4 NLRX1 TIRAP SLC39A13 FOLR1 KRTAP5-9 DCPS NEU3 PHLDB1 KCNJ5 SORL1 NAP1L4 TECTA OR10G6 OR10G8 OR4C45 CCDC83 NUP98 C11orf52 P4HA3 RPUSD4 GRAMD1B NARS2 PIWIL4 RAPSN DGAT2 KMT2A FGF3 JAM3 DNAJB13 PGR PUS3 PPFIA1 PCSK7 MOGAT2 BCL9L TMPRSS4 OR52N5 VWA5A OR51D1 SCN2B C1QTNF4 BIRC3 SLCO2B1 IL18BP OR8D2 OR4S1 OR8B8 HEPN1 ARHGAP20 ANAPC15 SIK2 MMP7 NDUFC2 DLAT OR56A3 LTO1 RSF1 FOLR3 RNF26 AQP11 ALKBH8 OR4X2 MCAM EXPH5 MRPL48 SLC37A4 AMOTL1 NUP160 CD3E OR52B4 PATE4 APOA5 HBG2 THY1 CRTAM AGBL2 STIM1 OR52K2 SIAE HTR3B LRTOMT CASP4 OR56A1 ME3 OR52N2 HIKESHI OR4C13 NCAM1 CFAP68 PLEKHB1 FNBP4 CASP1 CREBZF C11orf71 PANX3 DEUP1 BLID FEZ1 PIH1D2 ENDOD1 ARCN1 RHOG OR51E2 OR51Q1 ACAD8 NRGN SERPINH1 OR4C12 RBM7 TMEM25 SPA17 VSTM5 TRIM68 RPS3 TMEM126B TMEM126A JRKL OR52W1 OR52E2 NNMT TRIM22 OR52H1 HBD TAF10 OR52R1 PATE1 GLB1L3 PACSIN3 MMP10 DEFB108B VPS26B ADAMTS15 ST14 DDX10 OR8D1 B3GAT1 TRIM6 FOLR2 PAAF1 FAT3 STT3A DIXDC1 SRSF8 OR56B4 USP2 OR51B2 OR51A2 HYOU1 KCNE3 ARHGEF17 EI24 MRPL17 TMEM218 ELMOD1 MAML2 C2CD3 IL18 OR52I2 SPCS2 HPX OR52M1 PPP2R1B MPZL3 C11orf87 OR52K1 TMPRSS5 FAM180B RNF214 UPK2 NUMA1 OR6T1 C11orf65 FLI1 TEX12 OPCML NHERF4 ARHGAP42 TMEM225 OR51I1 HBG1 FDXACB1 ZBTB44 NKAPD1 POU2AF1 B3GNT6 OR4A47 OR51M1 HBB CLMP OR56A5 PRCP FOLH1 OMP DDX25 WNT11 NECTIN1 OR2AT4 OR52E6 FAM168A OR51B5 MYEOV KRTAP5-7 NAALAD2 OR2AG2 OR4C3 IGSF9B OR4X1 CLPB OR52A5 NDUFS3 OR8B2 FAM76B ESAM SNX19 OR10G7 TLCD5 APBB1 SRPRA INTS4 TRIM64 OR8G1 ZW10 ZPR1 UCP2 PGM2L1 FOXR1 CCDC15 POU2AF2 FOXRED1 OR52A1 CNGA4 APOC3 OR8B3 APOA4 BKGD ARFGAP2 SPI1 TP53AIP1 ROBO4 FXYD2 OR10G9 KIRREL3 ACAT1 ARFIP2 TRIM3 MMP27 THRSP OR8G5 HSPA8 ATP5MG TRIM5 PRSS23 YAP1 OR51I2 MTNR1B NTM ARAP1 TAGLN OR4C5 CEP126 DCHS1 NFRKB NPAT BSX OR51F1 KDM4D FXYD6 MPZL2 NR1H3 MAP6 UBTFL1 TMPRSS13 HMBS MMP12 OR51L1 TMEM123 OR52L1 TMEM135 GRIA4 CHORDC1 CCDC89 TTC36 FHIP1B OR6X1 SYTL2 OR51A7 FCHSD2 TRPC6 HBE1 RNF121 OR52E8 REXO2 CUL5 CCKBR OSBPL5 OR10S1 OR51B6 ZNF202 HOATZ FUT4 CAPN5 PDGFD ZNF195 HINFP TRIM21 FGF4 ST3GAL4 SIRAL1 DCUN1D5 KCTD21 POLD3 DDX6 OR52D1 ILK MMP1 JHY CCDC90B KBTBD3 RPS25 UCP3 MSANTD4 GRIK4 OR51G2 KRTAP5-10 OR10G4 P2RY6 MRGPRG UBQLNL ZC3H12C GLB1L2 OR4B1 SESN3 SPATA19 P2RY2 FAM181B ETS1 OR4A5 UVRAG CWF19L2 RAB38 HSPB2 SLC37A2 TENM4 OR8D4 EMSY ROBO3 MMP8 KRTAP5-8 TRIM6-TRIM34 NOX4 TRIM49 CEP164 OR6M1 INPPL1 OR4C46 HEPACAM ZBTB16 CRYAB UBQLN3 CARS1 ACRV1 ANKRD49 OR52N1 TIMM10B RRM1 TIMM8B PDE2A CCND1 APLP2 RDX CDON OR52E5 MRGPRE ATG16L2 OR52N4 BCO2 THAP12 SCN4B IL10RA FGF19 PTPRJ OR52J3 SC5D ARRB1 OR52B6 HEPHL1 ANGPTL5 CNTN5 MMP13 PTPMT1 MED17 DDI1 APOA1 OR4D5 XRRA1 OR51E1 COA4 OR52E4 DNHD1 KRTAP5-11 OR56A4 OR51T1 C2CD2L NCAPD3 TRIM29 TBCEL SLC36A4 RELT DLG2 GUCY1A2 ARHGEF12 BIRC2 PICALM NXPE1 JAML IZUMO1R RAB30 UBASH3B ALG8 CTSC TSKU MYBPC3 OAF C11orf42 HTR3A ANKK1 DYNC2H1 GAB2 MFRP POGLUT3 USP35 TRIM49B CD3G DDIAS ACER3 CXCR5 TYR PATE2 MMP20 AAMDC KBTBD4 POU2F3 NXPE2 OR56B1 ATM LRRC32 VPS11 DRD2 PPME1 GDPD4 PLET1 TPP1 SDHD CD3D PCF11 OR51B4 TRAPPC4 DDB2 FYRD1 KCNJ1 IFT46 CENATAC BUD13 TRIM34 CCDC82 UBE4A PRDM10 CELF1 RNF169 ART5 CASP5 MRE11 NXPE4 PAK1 ARHGAP32 C1QTNF5 OR8B4 DRC12 CADM1 TAF1D ANKRD42 SIDT2 SHANK2 TTC12 KLHL35 RAB6A PTS GPR83 MTMR2 USP28 LAMTOR1 ABCG4 MYO7A OR52B2 OR51G1 STARD10 CARD16 PAFAH1B2 BACE1 ACP2 SMCO4 EED MMP3 ART1 PANX1 SLN OR52I1 AASDHPPT HYLS1 GRM5 VSIG2 SCN3B SLC35F2 CTTN NADSYN1 CFAP300 CLNS1A RRP8 CHEK1 ADAMTS8 OR51F2 CCDC81 OR51S1 PSMC3 CBL GDPD5 MADD CWC15 MSANTD2 PATE3 OR8A1 SMPD1 H2AX OR51V1 FDX1 TMEM45B CHRNA10 BTG4 MTCH2 LAYN DHCR7 ANO1 CSTPP1 DPAGT1 CHRDL2 CAVIN3 FADD CARD18 DSCAML1 PHOX2A OR8B12 MMP26 BARX2 ALG9 THYN1 OR51A4 CEP295
Column: 1471-2164-13-315-S3.xlsx-chr11-Unnamed_1

Genes (296): CLN5 TNFSF11 ADPRHL1 PCID2 ELF1 CCNA1 COMMD6 GRTP1 WDFY2 RASL11A STARD13 TFDP1 KLHL1 MYCBP2 RAP2A ATP11A MTIF3 EBPL LRRC63 EEF1AKMT1 THSD1 IFT88 TRIM13 LRCH1 MTRF1 LPAR6 SLC7A1 POGLUT2 FGF9 URAD ZDHHC20 SPACA7 POU4F1 MED4 FARP1 AMER2 SERPINE3 CRYL1 SOX21 METTL21C UBL3 STK24 RNF17 ATP7B SUCLA2 C1QTNF9 DCLK1 OLFM4 DACH1 COG6 LIG4 CBY2 SLITRK5 RFXAP KBTBD6 RGCC NUP58 ATP8A2 CKAP2 CLYBL SERTM1 ARHGEF7 EDNRB DCT PIBF1 RBM26 NUDT15 RUBCNL DCUN1D2 ABCC4 INTS6 NHLRC3 CDC16 FRY DNAJC15 ABHD13 PAN3 GSX1 LAMP1 SIAH3 TUBA3C RASA3 MEDAG ESD NAXD SMAD9 KLF12 PDX1 LACC1 CAB39L TPP2 TEX29 FAM124A B3GLCT VPS36 CPAP SERP2 UBAC2 SUGT1 GJA3 EXOSC8 PABPC3 MRPS31 KLF5 SLITRK6 OXGR1 KPNA3 CUL4A AKAP11 IL17D GPALPP1 DIAPH3 SLC46A3 ERCC5 DOCK9 ALG11 POMP LNX2 CPB2 FNDC3A PCDH20 RPL21 CDADC1 SOX1 SCEL TUBGCP3 WBP4 ZIC2 PROZ ANKRD10 PDS5B DIS3 KL RNF113B N4BP2L1 TMEM255B MPHOSPH8 KBTBD7 UCHL3 SLC25A30 MCF2L RCBTB1 NAA16 GRK1 TEX30 PCDH8 RNASEH2B RCBTB2 TRPC4 UTP14C RAB20 TEX26 ITM2B RFC3 MAB21L1 LHFPL6 GJB6 RB1 PARP4 ZIC5 CCDC70 SLC10A2 NUFIP1 ZMYM2 ACOD1 GTF3A KCNRG SLITRK1 F7 FOXO1 DZIP1 FLT3 TSC22D1 NDFIP2 DHRS12 NEK3 ATP12A CARS2 ALG5 PCDH9 MLNR ARGLU1 EPSTI1 SLC15A1 MZT1 KCTD12 COL4A2 HNRNPA1L2 HMGB1 PROSER1 POSTN ATP4B MRPL57 MIPEP SPRYD7 UFM1 CCDC169 NALCN CSNK1A1L STOML3 NALF1 F10 COL4A1 ING1 SETDB2 DLEU7 MYO16 GAS6 SPATA13 MBNL2 IPO5 FREM2 GGACT N4BP2L2 GPR12 FBXL3 LCP1 ALOX5AP SHISA2 USPL1 BRCA2 GPR183 BORA TDRD3 DNAJC3 EFNB2 GJB2 PSPC1 ARL11 NEK5 SOHLH2 FAM216B UGGT2 NBEA SPART CYSLTR2 SAP18 TM9SF2 MTMR6 TPT1 KATNAL1 ZMYM5 RXFP2 CHAMP1 GPC5 CCDC122 UPF3A WASF3 SLC9D1 TMTC4 DGKH TPTE2 LATS2 GPR180 PCCA VWA8 SGCG PCDH17 MTUS2 SLC25A15 RNF6 MICU2 SLAIN1 SKA3 SPRY2 BIVM GPC6 PHF11 TNFSF13B TGDS SACS COG3 OBI1 KCTD4 HS6ST3 HSPH1 USP12 GTF2F2 TBC1D4 XPO4 ENOX1 TNFRSF19 CDX2 CNMD FLT1 SUPT20H ZC3H13 IRS2 HTR2A CLDN10 DAOA GPR18 ITGBL1 FGF14 POLR1D LMO7
Column: 1471-2164-13-315-S3.xlsx-chr13-Unnamed_1

Paper: PMC3472169 (part 1 of 2)
